Paper: PMC8646232
Gene lists read by software from the paper's tables and supplementary files (Rummagene). Names were converted to human gene symbols, whatever the organism studied; row order is not kept.

Column: jhc-8-1495.nxml--Gene_Symbol
Caption: PRRC2A could induce the functional T cell into an exhaustive state (Figure 6E and **Table 5**)  The Correlation Analysis of PRRC2A and T Cell Exhaustion Related Markers in TCGA-LIHC DatasetLAG3PDCD1CD274HAVCR2TGFBR1CTLA4TIGIT
Genes (7): CD274, CTLA4, HAVCR2, LAG3, PDCD1, TGFBR1, TIGIT
